Paper: PMC7272321
Gene lists read by software from the paper's tables and supplementary files (Rummagene). Names were converted to human gene symbols, whatever the organism studied; row order is not kept.

Column: 41436_2020_Article_772.nxml--Genetic_testing
Genes (13): PKD1 WT1 COL4A4 COL4A5 APOL1 CLCN5 CYP11B1 PKD2 SLC12A3 COL4A3 PAX2 TRPC6 KLHL3

Column: 41436_2020_Article_772.nxml--Unnamed_4
Genes (6): CLCNKB PKD1 CFH ARHGAP24 MYO1E COL4A3
